Paper: PMC9287734
Source: Rummagene, which extracts columns of genes from supplementary tables. Genes are given as human symbols even where the study used another organism, and not in the table's order.

Column: mmc2.doc-2-Protein_name
Caption: Multimedia component 2
Genes (7): BAK1, HSP90AB1, HSPA8, PDIA3, RBX1, TMX1, VCP
